Paper: PMC11682736
Source: Rummagene, which extracts columns of genes from supplementary tables. Genes are given as human symbols even where the study used another organism, and not in the table's order.

Column: NIHMS2038868-supplement-1.pdf-3-DDIT4
Genes (15): EMX2 HES1 TTYH1 ID3 VIM LDHA MEST CRABP2 FTH1 TPM1 GPC3 FGF17 CRABP1 IGFBP2 MGST1

Column: NIHMS2038868-supplement-2.xlsx-Table_S4_Radial_glia_markers-Unnamed_0
Genes (1388): KCNN3 PLAAT4 PIGT EIF1B LGALS3BP EXOSC5 CCNC EIF1AD RGMA GABPB1 NDRG4 SEMA6A SRPRB DMKN MLLT3 MT2A MT-ND4L PEBP4 CALB1 DYNLT5 RPE65 PDZD8 MEIS1 MEST LRRC51 MTHFD2L TUBB2B SMN1 MEGF10 H1-2 CLYBL PTS ISLR MRPL47 STT3A SCHIP1 PSRC1 GJA1 SARS1 DERL2 ECRG4 TENM4 TCEAL7 SPARCL1 SLC2A11 APOE NICOL1 DSTN UTP11 NUDT21 ANKRD10 JPT1 BHLHE41 PEA15 CD163L1 SLC3A2 ALDOC SLC38A1 HAPLN1 PNP COMT TRIB3 MTHFS EFNA5 BBOX1 SNRPA1 UBQLN1 DNAJA1 BSCL2 C4B TOMM22 NKAIN4 GRIA1 PINX1 GNPTG ACAT2 STIP1 LRIG1 C4A DDX55 CIMAP3 ZMYM5 METRN HCCS ORMDL1 ETFB FGF13 RSPH4A ISYNA1 IDH1 GLRX3 BNIP3 DNTTIP2 GNAI3 IFI44L LRRN3 MFSD2A UBE2D3 SCN1A SLCO1C1 FHL1 CDC37L1 GYG1 MAOA CCT5 DDX18 FABP7 HSPA6 ALDH1A1 OPHN1 MRPL21 SNAPC1 NREP CDK11A S100B SYT11 C9orf78 SPACA9 TMT1A ASRGL1 SLITRK2 IFI27L1 MGP TMED4 LOC128125816 SSPN SUPV3L1 PLEKHB1 MLF1 KHDC4 LSG1 NOL7 TMEM138 HEY1 TEX14 GPN3 AIRIM NDUFAF4 MRPL49 SESN2 S100A16 CD93 KDELR1 RCAN1 TUBB6 TCEAL4 GASK1B H2AC19 EIF3D DDIT4L ATP6V0B C1QTNF3 BORCS7 TUBB3 CYCS GOSR2 SGCG WIF1 ZIC1 PAMR1 MYO10 PEG10 TRIM16 ING4 DPYD CLK1 SLTM ZNRD2 IFT25 GOLGB1 DCP1A CDH2 HBS1L PLEKHA5 GRPEL1 SLIRP CCN3 TMPRSS7 ASS1 CDK11B MASP1 SNRPD1 RNPS1 CCDC146 CFAP45 CAMTA2 SLFN5 HKDC1 CTSB RBM39 AGPAT5 CNBP GPX7 IFT57 POLR2A SRP54 DHFR2 ALKBH1 GNAS ATF3 NEK11 SLU7 AATF IFI27L2 PMCH SELENOW CLDN5 POLR2K ATP1B2 IFITM1 MGST1 GRIA4 SIL1 SEC11C BEX2 PRR5L MRPS18C ENO2 TSHZ2 CFAP300 DNALI1 CDO1 ARRDC3 EIF2S1 NDRG2 CKB CFAP276 SFRP2 LPAR4 ERO1A TFF3 PAX6 TMEM126A CBS CD82 FKBP2 WNT7B CCT4 KLK10 NPC2 CKS2 S100A11 LRP1 ARMC3 NUDC COX19 GARS1 OBSL1 GADD45A TNC CCNL1 MDN1 CD55 H2AC25 JMJD6 UBXN11 NPY MRPS28 MAGOH EFHC1 IFI27 DDX21 AMD1 PPP1R11 HMOX1 JAM2 NPM1 MIA2 FADS2 UBE2B NOAZFP MATN2 NR2F1 CROT RERGL TMEM176A CEBPZ NGF SYTL2 VCAM1 SERPINE2 C12orf76 PLOD1 TCP1 RSRC2 AKAP6 DUSP6 CA9 FAM81B CADPS SH3BGRL BDH2 PDHX MT-CYB USP15 ATP6V1E1 CNIH1 UQCC5 PON2 M6PR DST PNPLA8 ELOC CRIP1 MT-CO3 PMP2 FANK1 PSMD9 IARS1 IFITM2 RARRES2 LPL PLPP3 NSUN5 SPRY1 FAM171B ANXA1 HACD3 GEM TF ENY2 MT-ATP6 SYNE2 EIF3CL NOVA1 FSTL1 MAD2L1BP ERP44 MRPS30 SGCE CXCL14 JUN OCIAD2 TRAPPC4 RABGGTB SPARC CD24 HSPA14 CAT PRXL2A MARCKS EEF1AKMT4 SLC38A2 PPIC DNAJB9 PRMT2 GULP1 DOK5 ZIC2 EYS DCLK1 CAST FTL TMEM150C TCEAL3 SPON1 PRAF2 TMED2 ANGPTL2 SHMT2 ERVK3-1 HK2 SULF2 GCNT1 FEZ1 MYLK TCP11 ECM2 CLDN1 TULP3 MAP1LC3B CD99L2 TMEM87A CEP112 RASD1 NME5 TSPYL2 NRIP3 TMEM231 RASSF4 LRP2 CFAP210 NOP56 ARHGAP36 TSPAN7 LIPA PDLIM7 PRDX6 MFAP4 HMGN3 PRPF40A GNL2 KIF27 GADD45B VAMP3 SCG3 PRPF3 TRAPPC3L LMX1A CDH6 ARL1 HNRNPH3 FMNL2 GPM6B CHD2 EPHA7 AGT DDX27 ZNG1F ATP2B1 VAT1L MT-CO1 RAB4A RABGEF1 COL4A6 ERGIC3 DPCD HRK BRINP3 FRG1 TXNL4B CCDC28B RAMP1 CLDN12 GNG3 AMFR PRPF38B HAS2 GOLT1B RNF114 ESM1 LRRC59 GFAP NDUFAF1 PFN2 PAX3 H2AZ1 NEFL SERPINB8 DUSP14 ATP1A2 RRN3 SLC1A3 MAPK10 TUBB4B RCC1 COPS3 NCALD MAGED4B TNFRSF10D PPIE IGFBP5 IQGAP2 AK1 NUCB2 LTAP1 DYNLRB2 C16orf89 PTPN2 MT3 SLC44A1 SCML1 YTHDF2 GATM STC2 EMX2 SCN3A SMARCA1 CENPC SIAE CD74 NUDCD1 UTP3 TCTN1 MRPL1 VEGFA SLIT2 NDUFA6 TRAM1 VWA3A PPP1R15A SDHB ENPP5 ZNHIT3 GPX3 AGA TMEM97 ADGRG1 CLU ADM H2AC8 CD164 FGFR1OP2 DHRS3 MT-ATP8 ZBED8L GET1 ADAMTS6 DERL1 EIF4EBP1 ARMCX1 S100A10 MAPT RBCK1 LDHA PSENEN CCDC80 LYSET NTM UCHL1 HYOU1 CCT8 AUP1 SEPTIN7 LRRC17 RNF13 TIMM50 PPID MT1F EMP1 CNOT10 PTTG1 CAPS MRPL32 MYL9 PLIN2 GFPT1 ADAM9 PARG ABAT PIERCE1 CFAP298 CSNK2A1 RAD23A NKAP GCSH BRIX1 EEF1E1 NTN1 P4HB ZFP36 SERPINF1 PLPP5 TCIM TALDO1 COXFA4L2 PISD ID3 SNU13 DNAJB6 CCNDBP1 AHNAK TRMT6 ADGRL3 RFTN2 SLIT1 CAPSL KAZN WNT2B ITM2B IGSF1 PSMD6 ARID4B MARS1 ABCE1 PPP2R2B EIF3M PHYHIPL FDPS TGFBI MORF4L2 RGS6 TMX2 SGCD GTF2A2 CRIPT PSMB7 EIF4A2 ZBBX SVIP DDX24 TSPAN6 PCMT1 GDF15 FGF1 LHFPL6 SNX2 SOX4 OSER1 AK6 CXCR4 NQO1 GNG11 HEPN1 AIMP2 PCGF1 PIGY GTF2H1 NCAN RNF113A ATF4 EIF2B1 PRUNE2 EFEMP2 OSGIN1 RORA MORN2 SLC1A2 TCEAL8 GSDMC AGXT2 HILPDA RPF2 KCNMB1 GADD45G TAF12 GPT2 ZNF521 SMIM10L1 GPR37L1 CSRP1 SMIM41 SCD5 LMO4 CTSD LYPD1 PDPN SLC22A17 TM4SF1 KREMEN1 AIMP1 YTHDC1 SAE1 TTC6 VIM APP WDR43 EIF3I TUT7 MRPL18 GPC6 APCDD1 PIGL ATP6V0E2 CA14 FGFR2 DHFR TAGLN2 TEKT1 IDH2 MMADHC CFAP144 GLIPR2 C1S PTPRZ1 BUB3 BEX1 TSC22D4 CFAP52 PIGH MGST3 LY6H AQP4 SLC27A4 ORMDL2 SULF1 TMEM107 BEX4 HSPA4 GAR1 MAB21L1 SRI WARS1 TFRC PLK2 NUCB1 EIF1 SLC38A11 SEC13 COL11A1 ATG101 CREB3 KIAA1549L DDX39A DNAJB1 FXR1 CA2 ATXN10 ZBTB20 PFKP ALDH9A1 YARS1 FAM162A RSPO2 NRN1 ZNG1B PRCP KARS1 IGFBP2 AIF1L NRXN1 CNTNAP2 DNAJB4 YME1L1 H2BC15 ANXA6 KCTD2 WDR33 CRISPLD1 SRPX GPX8 DCAF13 SPA17 ITM2C CEP85L COL3A1 PARP16 SELENOP UFM1 CENPW PMP22 H1-0 ACSBG1 NPRL2 SLC35H1 CTR9 HNRNPA1 MT-ND1 NUFIP1 YIF1A IFT46 GREB1L PIR EIF3J ITPKB CTNND2 PLS3 OTX2 MAP1LC3B2 SLC2A1 POLH POLR1F BBOF1 THY1 TTYH1 ADD3 S100A13 TNFRSF11B HSPA13 NELL2 CIRSR TRIM2 PLP1 PPP2R2A ADIRF MEIS2 CORO1C PLPPR1 GPATCH4 EIF5 GTPBP4 MRPS15 FLRT3 BOLA2B PALMD ZFYVE21 SRP19 GBE1 AKAP13 NGDN EIF5B CLGN PSMA5 LAMTOR3 KRT10 IFI6 PSAT1 CNBD2 RBFOX1 MT-CO2 KIAA0825 EIF3C LOC128125822 SERPINI1 NDFIP1 PMAIP1 IER3IP1 CDKN1C COL1A2 RALA PSPH CTNNA2 ERBB4 TECR TATDN1 PLA2G5 SNX3 FRZB ARL4C NOP58 SLC5A6 RIOK3 B4GAT1 CADM1 SPAG8 GALNT10 OAZ2 FAM229B FIBIN TMEM38B RDH10 NCAM1 CST3 EIF2B2 SF3B6 BLOC1S6 SMN2 IFRD1 LGMN HSPBAP1 STRAP TXNL1 CFAP96 EHBP1 NKAIN3 RBM8A NOB1 DHX29 PLAT CASP3 RNF6 KPNA2 FXYD6 SNW1 CD36 ROPN1L TAF9 BCHE ITSN1 RTN1 SF3A3 BOLA2 GJD3 CDH18 RHOB PPIG WNT3 DRC1 C14orf119 MED8 MYDGF TPD52L2 SLC2A3 RIDA PRPF6 IFT20 HM13 CXCL2 HSPA9 TPBG ANKUB1 COPB1 BEX5 RNF185 SERPINH1 MLC1 NDP NES RSRP1 NUP88 RPA3 LGI1 BST2 RFC4 NANS SSBP1 RNF145 LAMB1 PCNA KIAA1217 DGUOK HYPK FOS SLC16A11 CPXM2 CAVIN1 LRRC23 PLTP GHITM RSPO3 LUM DEF8 B2M CDKN1A PTP4A1 TRH DPM1 RBP1 TKTL1 DLGAP4 RSL1D1 CRYAB CFC1 SLC7A6OS PMS1 CDKN2AIP C5orf15 CLCN3 TAF1D SERPING1 CFAP20 PARP1 CPVL CALCA KIF9 RPP30 MT-ND4 ISCU S1PR1 TMEM164 PTPRD TOMM5 ZBTB43 PPA1 LYAR RAE1 YPEL5 LGALS1 DPH3 GOT1 PHGDH SORBS1 TCEAL5 RBBP6 H2BC21 CHRDL1 ID1 F3 WBP2 SQSTM1 S100A6 GLG1 C7orf57 EBNA1BP2 ZNG1A TRPM3 SERTAD1 ZFHX4 PTGDS ANK2 CXADR CARS1 ATP6V1C1 NTS COL9A1 LOC114841035 CA4 CCT6A ABHD6 CYB5D2 SDC2 ZIC4 RASSF9 EPRS1 HEXIM1 CARHSP1 H2AC18 PABPC4 H2BC5 TTR CACYBP DPYSL3 GPC3 PCID2 SOD2 DYNLT2B NCOA7 EZR HSPA1B TOMM20 PARP11 PSMB9 MRPS10 MGLL SUGT1 NOP16 ENPP2 TNFRSF10B ACVR2A TSTD1 TPM2 PLAGL1 SYT4 SDK2 CSTF3 CAMK2G PYCR2 DYDC2 PDHA1 MAP2 PRPF4 WBP11 SLC20A1 KRT8 FDFT1 CHORDC1 ANXA11 PSMD12 ENKUR ETV1 LIX1 TAF7 SNRPF GJC2 CCPG1 GNL3 PSMD8 FZD3 H2AC6 DDIT3 NTRK2 TNFRSF12A SH3BGR FAM107A KLHL24 PNO1 LGALS3 RAB31 KLF6 DIS3 PI15 SLC16A1 ID2 SBNO1 DHPS LAMP3 ANGPTL4 ID4 CLDN10 TFB2M TTC1 CSKMT AGTRAP ADGRV1 HSPH1 GTF2B PLEKHB2 IL13RA2 IFIT3 SPATA17 UQCC4 IFT22 HSPA1A PHF5A EFEMP1 BTG3 UTP23 H4C8 TXLNG LRATD1 NUP58 MT1X RCHY1 NOPCHAP1 SPAG4 HSPB1 MRPL9 HES1 NUPR1 TUBA4A FABP5 WLS ACTA2 TAC1 ADAMTS3 PRPF31 TAGLN3 CFAP126 HERPUD1 CD9 BUD23 EXOSC1 RRM2B LRP1B RARS1 HDAC9 GABBR2 BID COX17 RHOBTB3 SPTY2D1 TMBIM4 FBN1 GABARAPL1 NFIB C2orf80 IFIT1 CAMK1D REXO2 PCP4 CDK2AP2 DBI PLP2 TSLIG1 CYSTM1 FBXW9 EAPP FBLN5 IMMP1L RBM34 ZNF544 SORBS2 SSR3 TFAM DPY19L1 TRIM9 PACRG PCDH9 NOLC1 CA12 P4HA2 MED10 CD99 POLR2C ATP6V1D PI16 VPS26A TLE4 ILF2 ZMYND10 DNAJC2 BCCIP TCF12 PYURF TRDMT1 SPAG6 CETN2 SLC9A6 DIABLO AAK1 EFR3B SLN NEU1 ENDOG C1R PCDH10 HMGCS1 AIFM2 DKK3 GTPBP2 SNRPB2 SLC1A5 DUSP12 EIF2A ANKS1B TOMM6 CTSA PTN CHI3L1 CCDC181 ISG20 NR1D1 TSG101 NRP1 LRIF1 EFNB3 CYBA LRRC3B SEMA3C RFX4 LRRIQ1 CRABP2 TCF4 MT-ND3 TRMT112 MOB4 ANXA2 CP MT-ND2 POLR2B BAALC ARL3 TDP2 CCL21 TIMP1 SBDS H4C15 CD59 SNRPB GGH LRP2BP PPP1R2 SERPINA3 CNTN1 GDPD2 CMKLR2 CBR1 MRPL33 GSN MT-ND5 GPNMB RMND1 WNT10B SRPRA TREM1 CCL2 BOC CFC1B HOPX HTR2C MRPS6 IGFBP7 YWHAG PDLIM5 MPHOSPH10 LAMP5 EPHX1 IDI1 AKR1C3 ALDH2 TIMM17A CHPF TMSB15A GPM6A ICAM1 QKI ITGA6 GRID2 TIMM44 VAMP5 LRMDA P4HA1 C12orf57 TUBB2A PENK NXF1 CCN2 SURF2 ZFAND2A WFIKKN2 SRA1 USP36 EPC1 PTGR1 SLC25A5 GLUL MID1 GPI CNN3 IFI30 DAW1 HOATZ GFRA2 TEX30 G6PD ALDH7A1 NSMAF VDAC3 SNCAIP SQLE CWC25 MSMO1 HNMT PRPS1 LCN2 RPS4X OAZ1 HSP90AA1 SPMIP6 MORN5 MNS1 FYRD1 MFAP2 IFITM3 PID1 RRBP1 ZNF622 UAP1 MT1E OPTN TPM1 EMG1 PAK1IP1 SERP1 CTSH MTDH LACTB2 KLHL18 UPP1 ANGPT2 LSM3 MOK ELN FAM177A1 EMC2 TPPP3 DDIT4 PGD CCDC59 NPNT BCAN CFAP43 BRD2 DCX PREX1 LIMA1 SERPINA5 RSPH1 ERMN SAP18 NOP10 DCN EPCIP SAR1A NNAT LIMCH1 TMEM176B ESF1 SELENOS HSPA5 CPQ SRSF11 H4C14 CIMIP2B NIBAN1 ARIH2 SNRPG ARF4 CFI TRIAP1 MRPL50 H2AJ AHSA1 HIGD1A UGP2 UNC5B DNAJC3 SELENOM CCL14 GAS2L3 PFDN2 SYF2 EDNRB GAP43 LEMD1 MDK ARPC1B COL4A5 GRAMD2B TTYH2 HSP90AB1 SLC20A2 BCAS2 CNIH4 STMN4 ARL4A C1orf52 DAAM2 AHCYL1 MAGED1 GIPC2 PTRH2 ATF5 TRA2B CALCB U2AF1 CFAP90 RNMT RPS2 DRC9 TSN SCRG1 GNG2 RBM18 SLC25A6 PDCD5 NDUFAF2 MDM2 ZNG1E SIKE1 RPS19BP1 ARHGEF6 C14orf132 CLXN PBRM1 TERF2IP PSMC4 MTHFD2

Column: NIHMS2038868-supplement-2.xlsx-Table_S4_Radial_glia_markers-gene
Genes (1368): STMN4 SNRPD1 KRT8 AGTRAP SLFN5 BCHE BEX5 SLIT2 YME1L1 CSTF3 VWA3A NIBAN1 TSN CLDN12 VDAC3 GJA1 AATF BID HSPA1A TPM1 FXYD6 MRPS30 SERPING1 DHFR KPNA2 MT-ND4 POLR1F OAZ1 IFT22 ERP44 NDUFAF2 SLC16A1 JMJD6 U2AF1 RRM2B TRAPPC3L HAPLN1 TATDN1 SLC1A3 DEF8 PTP4A1 ELOC ASRGL1 IFI27 H2BC21 DNAJC3 CNOT10 UAP1 GOT1 SRA1 SUGT1 SQLE PENK GPN3 HERPUD1 BORCS7 LIMCH1 CD99 IFI6 CCN3 CCT4 TIMM50 GBE1 PIGH NRIP3 SERPINA5 TDP2 IGFBP2 TIMP1 PSAT1 SAE1 SNRPA1 FZD3 TMBIM4 DAAM2 EIF5B CD163L1 DHPS CA9 ANKS1B ECRG4 LRRC3B MRPL9 RARS1 HNRNPH3 H2AJ RPS4X KHDC4 ARL1 AIMP2 GPM6A MORN5 MRPS15 TRH DDIT4L APCDD1 PARP16 EIF3C C5orf15 ETV1 PCMT1 EEF1AKMT4 TALDO1 MDN1 HMGN3 LYSET HES1 PRPF4 RSL1D1 CCNL1 SPAG8 SELENOW TCIM MAOA POLR2A DYDC2 CLDN1 C1orf52 ADD3 ALDH7A1 ABHD6 PSMC4 FANK1 SNCAIP NANS TCEAL5 PSMB9 CADPS ZNF622 GNAS NDUFAF1 FRG1 CFAP126 SEMA3C HAS2 SNX3 NOVA1 CSKMT MIA2 TAF9 NTS NRXN1 ANGPTL4 HSPH1 FAM171B SELENOM DDX55 NUPR1 EMC2 TNFRSF12A SRP19 NPY SPARC LRP2 LIPA MORF4L2 UBE2B TXNL4B PLS3 NDP TKTL1 PRUNE2 C7orf57 CTNNA2 PLAGL1 CCT6A HSP90AA1 SIL1 TSG101 FRZB GDF15 GLUL PMS1 SSR3 FGF13 RAD23A SLC20A2 AK1 ARHGAP36 B4GAT1 MGLL SLC27A4 BRINP3 MT-CO3 PLP1 FMNL2 NOPCHAP1 CAMTA2 UTP3 SERPINE2 POLR2C IFITM3 SMN2 PLA2G5 STC2 HKDC1 GAP43 COXFA4L2 GPC6 PCGF1 WNT2B ETFB ZBED8L LOC128125816 GFRA2 GNG3 FABP7 LRMDA ZBTB20 MT-ND3 GHITM SPMIP6 LTAP1 KIAA1217 FGF1 ATP6V1C1 ZIC2 EFNA5 M6PR MNS1 SVIP VIM NOB1 AQP4 KIAA0825 LRRIQ1 SCHIP1 PHGDH TEX14 HEY1 ANK2 SQSTM1 PSPH PDLIM5 USP36 PGD SNRPB IFIT3 GABPB1 LY6H TAF12 UGP2 SLC3A2 TSPAN7 IDI1 YPEL5 STT3A CFAP276 CCN2 HOATZ CRABP2 FXR1 ATF3 GLRX3 BST2 FGFR1OP2 RSPH4A NTM RORA BEX1 SLC35H1 TSLIG1 PLAT PSMA5 LGI1 BOC BEX4 EPHA7 ITGA6 ZFHX4 HSPA9 ARID4B PPP2R2B PTPRD PI15 SLC38A2 CNTN1 ACVR2A SRI TUBB4B RAE1 CKB GPATCH4 BAALC SRSF11 WDR43 OCIAD2 SDHB ZNF521 PRMT2 LHFPL6 NXF1 RPF2 ITM2B B2M GCSH RPS2 AIRIM EIF1 PTN GNL3 ZNHIT3 IQGAP2 POLH CNBP CDH18 G6PD MRPL33 ERBB4 ORMDL1 CD36 HYOU1 TUBB6 ACSBG1 GPNMB PISD GNG11 EPHX1 CDH2 SF3B6 GFAP ECM2 SPON1 STIP1 RBFOX1 EAPP APP GNPTG CD55 RPE65 SH3BGRL TXNL1 ATF4 CTSB ERMN H2AC18 PIGT CCT5 FADS2 AUP1 PTTG1 BRD2 EFNB3 LAMP5 KLF6 HSPA13 RAB31 DYNLRB2 BUD23 PID1 SYF2 EIF2S1 JUN PRPS1 DRC1 TOMM20 ZNG1E RFX4 ALDH1A1 PHF5A GTPBP4 ARMC3 IFI30 GAS2L3 EMX2 RNF113A MT-ATP6 PAX6 RSRC2 PPP1R2 ACAT2 CLDN5 SELENOP LPAR4 ITM2C KARS1 ARL3 SORBS2 TCF4 CYBA IGFBP7 ZNF544 MRPS18C DCX CRISPLD1 H2AC8 ZFAND2A BRIX1 ZNRD2 RAMP1 RGS6 PRR5L DERL2 SLC7A6OS HSPA5 PSMD6 FYRD1 YWHAG TSC22D4 SFRP2 RBBP6 ATP6V1E1 PLOD1 SPTY2D1 PEA15 DNALI1 C4B SRPX PYURF POLR2K MYO10 PLEKHB1 SNX2 MT1F NCAM1 MT2A DPY19L1 RHOB MRPS10 TREM1 MT-ND4L TAF7 SURF2 TRMT6 PSMD8 PLPP5 PFDN2 AGA RMND1 CRIPT RABGEF1 PSRC1 IGFBP5 TCEAL8 COPB1 ROPN1L LGALS3 SLC9A6 CFAP144 OSER1 CCT8 BBOX1 EFEMP1 LUM PNP HEXIM1 PABPC4 C4A SLC2A1 NCOA7 BSCL2 PFKP MDM2 CD164 S100A13 MRPL1 ARIH2 NGF NOP56 ADGRG1 PRDX6 ATP1B2 HSPA4 PPP1R11 MAGED1 NUDCD1 DMKN GADD45A TM4SF1 GRIA1 PIERCE1 UBXN11 TAF1D NGDN ATP6V1D SPA17 NEFL PCNA NDFIP1 SBDS MAP1LC3B2 TRIB3 TMEM176B RASSF4 LYAR ATG101 CFC1 ENO2 PIR ZNG1A GIPC2 NKAIN4 CTSA ADAM9 LPL UTP23 NR2F1 LMX1A TMEM164 TRAM1 THY1 LRATD1 ISG20 ARF4 HACD3 PMCH VCAM1 TIMM17A DHRS3 TAGLN3 CFAP90 PRAF2 DST SORBS1 CARS1 EMG1 CIRSR HSPA1B NDRG4 KIF9 PLEKHA5 LRP2BP RPA3 SLC25A5 UPP1 HILPDA RASD1 ENY2 YARS1 LRRC59 HSPA6 SOD2 C16orf89 TSHZ2 ITPKB AKAP13 EIF1B ENKUR SAR1A CENPW TTR USP15 C1QTNF3 FLRT3 PPID MOK PLPPR1 ENPP2 MGST3 PLIN2 LIX1 DDX18 HNRNPA1 DPM1 ESF1 NOP10 GEM DDX24 CNTNAP2 LRRC23 CP TMEM126A GPX8 CCNC TAC1 RFTN2 EXOSC1 CA12 CORO1C HK2 SLIRP IFITM2 CACYBP MDK PSENEN KRT10 MAGED4B SRP54 ATP1A2 COX19 SLCO1C1 PRPF40A NR1D1 FEZ1 TEX30 CSNK2A1 NOP16 UBE2D3 TOMM6 TOMM5 SLC22A17 RHOBTB3 PARG HIGD1A SLC38A1 SLC44A1 PMAIP1 DSTN GRAMD2B HBS1L EIF3CL PSMB7 ISCU ADM GNG2 WFIKKN2 CCNDBP1 TEKT1 EYS CHORDC1 PTS FDPS SEPTIN7 TRIM16 LIMA1 CTR9 ADAMTS6 PSMD9 CDK11A TMPRSS7 DYNLT5 CAVIN1 EIF4EBP1 FSTL1 RBP1 FAM177A1 GCNT1 MEIS1 HSPBAP1 GOLGB1 BCAN SERPINF1 UFM1 C12orf57 SHMT2 TUBA4A PLEKHB2 LSM3 RIDA COL1A2 EIF4A2 LYPD1 ORMDL2 MAP2 SCN3A WDR33 SARS1 SLITRK2 PRPF6 RPP30 TENM4 CEP85L YIF1A AKAP6 CFAP298 JPT1 GADD45G SLC5A6 MATN2 HSPB1 CCL2 SMIM10L1 TRMT112 CDO1 PYCR2 TCF12 CARHSP1 GTF2H1 ATP2B1 MGST1 GTF2A2 MRPL50 WNT7B DCN BOLA2 KCTD2 ELN KIF27 ENPP5 CTSH ARMCX1 PON2 NFIB TXLNG KLHL18 SGCE CENPC RTN1 HOPX PEBP4 MFAP4 MMADHC AHCYL1 EFEMP2 PALMD CIMIP2B CASP3 MT-ATP8 ANKUB1 UQCC4 UBQLN1 DDIT4 LRP1 CCDC28B TTC6 TMEM231 GADD45B MRPL21 RNPS1 PAMR1 DDIT3 LRRC51 RNF185 ATP6V0E2 DCP1A WARS1 CMKLR2 DNAJA1 WBP2 CXCL14 COL4A6 VAMP3 DPYD GAR1 FAM81B KCNN3 TFF3 ZFYVE21 RBM18 LSG1 SBNO1 ACTA2 CALCB PACRG LRRC17 RCC1 MAPK10 HRK EIF3D TF LAMTOR3 GPM6B PLP2 CPVL ASS1 PDLIM7 SNW1 AIFM2 H2AC6 SERPINB8 ADGRV1 CRYAB PNO1 ICAM1 GLG1 TMEM107 GOSR2 NQO1 ADIRF SERPINH1 SLC20A1 MAGOH IMMP1L ARL4C LRIF1 SF3A3 CDK2AP2 SLN WNT10B MEIS2 PI16 IER3IP1 MRPL18 CHRDL1 SESN2 CTSD GPI OTX2 PAK1IP1 TTC1 OPHN1 TTYH1 PARP1 KREMEN1 ARL4A PMP22 RNMT LGALS3BP MT-CYB MTHFD2L RBM39 NES NKAP ISLR FAM229B SMN1 HMOX1 IFI44L ANXA1 NOAZFP CXADR MID1 REXO2 CA2 SPRY1 TAGLN2 CA14 RBM34 TNFRSF11B CDKN1A RDH10 PDHA1 MLLT3 TRA2B TPD52L2 RPS19BP1 S100A16 HTR2C MED10 PIGY EIF2B1 VAMP5 GDPD2 TPBG IDH2 PSMD12 NUDT21 H2AC19 AGPAT5 BHLHE41 SOX4 RFC4 NICOL1 SDC2 UNC5B TPPP3 SAP18 MTHFD2 GRIA4 BDH2 CD9 TCTN1 MRPL32 MEGF10 NUCB2 CFAP300 H2BC15 SSPN LRP1B CAPS VPS26A SRPRA DDX27 RRN3 PRCP RBCK1 GYG1 MFAP2 TFAM CEP112 ANGPTL2 IFIT1 TRPM3 PRXL2A CFAP20 TMSB15A FHL1 LDHA COL4A5 KDELR1 ESM1 SYNE2 MRPS6 EFHC1 GTF2B MLC1 EIF3I RSRP1 CFI H2BC5 LAMP3 AGT HYPK PFN2 CFAP52 SPAG6 TCEAL3 CROT GTPBP2 GET1 SLTM YTHDC1 SERPINA3 LOC114841035 ALDH2 TMT1A PTPRZ1 NDRG2 WBP11 AIF1L MGP SULF2 RCAN1 SNRPF NOL7 GALNT10 MT-CO1 RNF6 SERP1 NRN1 SCML1 DNAJB1 PDPN TMX2 MT-ND2 IFI27L1 CEBPZ IDH1 H2AC25 EZR C12orf76 MORN2 EEF1E1 GPX3 FDFT1 MPHOSPH10 WNT3 CCDC59 TECR NPM1 FOS AAK1 KIAA1549L MRPS28 ALKBH1 LGMN CFC1B BCCIP JAM2 SGCD DGUOK DNAJC2 ITSN1 S100A10 CWC25 NELL2 TRIM2 SERPINI1 UQCC5 PBRM1 RNF145 TSTD1 GGH MSMO1 SULF1 NEK11 TNC AHNAK TMEM150C C1S DNAJB6 ZNG1F TMEM138 BNIP3 SNU13 PLPP3 CD24 OBSL1 MYL9 CDK11B MFSD2A RAB4A AKR1C3 CLK1 ZBTB43 MAP1LC3B DUSP6 SCD5 S1PR1 MASP1 PPP1R15A MTHFS COL9A1 TUBB2A GLIPR2 PCID2 CHI3L1 PRPF3 FBLN5 DUSP14 CA4 DKK3 DOK5 RBM8A CCPG1 CAST SLC1A2 CAMK2G CAPSL FGFR2 EIF3M PLTP EXOSC5 CHPF IARS1 CCDC181 H1-0 MRPL49 CYCS RRBP1 LRIG1 SDK2 SNRPB2 EIF5 CLDN10 MAPT TFB2M GABBR2 DCAF13 PCDH10 HNMT TSPYL2 PPIE UCHL1 COL11A1 PIGL CHD2 CLGN CFAP45 GABARAPL1 PMP2 GATM S100B PPA1 EPRS1 TNFRSF10B SH3BGR CKS2 CSRP1 ADGRL3 QKI UTP11 CNN3 PDZD8 NSMAF NCAN PLAAT4 TUBB3 S100A11 FBXW9 TOMM22 MT1X S100A6 SUPV3L1 CYB5D2 SCG3 MRPL47 TMEM97 KLHL24 SEC11C MT3 PTGDS IFRD1 EFR3B ADAMTS3 IL13RA2 LGALS1 MT-CO2 PDHX DCLK1 NUFIP1 PEG10 NRP1 DHX29 GPT2 ZMYND10 TFRC NEU1 TSPAN6 RSPO2 FIBIN CFAP96 ID2 SPACA9 CLU PPIG MED8 CALCA NNAT TMEM38B ATXN10 LOC128125822 HM13 TULP3 LEMD1 MOB4 EIF3J CPXM2 POLR2B ZMYM5 FBN1 TERF2IP BBOF1 IFI27L2 ZNG1B AK6 CLXN FKBP2 NPRL2 SEMA6A CXCR4 MYLK TUT7 OPTN DPH3 DNAJB9 NPC2 SERTAD1 DDX39A VEGFA GSN H2AZ1 CYSTM1 CCDC80 TCP1 PRPF38B COX17 SIKE1 PPIC DAW1 NUCB1 SEC13 GULP1 TUBB2B TMED2 NUP88 GNAI3 CD74 FTL ERVK3-1 LCN2 EMP1 WIF1 KCNMB1 BOLA2B NDUFA6 NTRK2 IFT20 EDNRB SPARCL1 NOLC1 BUB3 CIMAP3 CNBD2 MARS1 CALB1 MAD2L1BP P4HB CREB3 GRID2 CFAP210 IFT57 ARPC1B ARRDC3 DIABLO CETN2 RSPH1 TNFRSF10D ALDH9A1 SCRG1 SPATA17 ARHGEF6 TTYH2 GPX7 HCCS ATF5 MTDH TLE4 GRPEL1 ISYNA1 EIF1AD BEX2 OAZ2 ERGIC3 RALA ENDOG SSBP1 NSUN5 APOE HEPN1 ZIC4 C9orf78 CXCL2 EHBP1 PINX1 HSP90AB1 NOP58 PTRH2 TCEAL4 SIAE TRIAP1 RABGGTB TMEM176A WLS GNL2 TRAPPC4 CLCN3 MT1E CFAP43 SLC25A6 CDC37L1 PAX3 NUP58 CD59 MYDGF ID1 ALDOC COL3A1 FAM162A TMED4 RNF13 TRIM9 P4HA1 RARRES2 TGFBI SNAPC1 ANGPT2 LRRN3 DPYSL3 DPCD TMEM87A SLU7 OSGIN1 CADM1 SNRPG CDKN1C SELENOS FABP5 SLC1A5 TIMM44 CRIP1 NUDC GSDMC ZBBX DUSP12 HDAC9 SRPRB EPCIP NME5 C2orf80 ANXA6 MLF1 GFPT1 SCN1A CNIH1 PDCD5 SYT11 TPM2 RSPO3 COPS3 SMARCA1 GARS1 RNF114 AHSA1 ILF2 PCDH9 CBS CAMK1D STRAP SLC2A3 NCALD H4C8 AMD1 AMFR BTG3 HMGCS1 GOLT1B ERO1A FAM107A CD99L2 DNTTIP2 AIMP1 PREX1 MT-ND5 GPR37L1 NTN1 DDX21 ABCE1 MT-ND1 P4HA2 CPQ CLYBL CST3 RASSF9 ANKRD10 CD82 GASK1B ID3 NKAIN3 VAT1L RGMA CCDC146 C14orf132 ANXA2 PPP2R2A PCP4 SYTL2 C14orf119 METRN YTHDF2 H4C14 ZIC1 RIOK3 H4C15 BLOC1S6 DYNLT2B DRC9 ABAT C1R PNPLA8 CDH6 EBNA1BP2 KAZN TCEAL7 MEST CAT CNIH4 RERGL PHYHIPL BCAS2 DLGAP4 NDUFAF4 COMT SGCG CDKN2AIP SPAG4 NPNT DNAJB4 LAMB1 PLK2 CTNND2 EIF2A IGSF1 H1-2 GPC3 LACTB2 RCHY1 ING4 DBI HSPA14 GREB1L IFT46 MAB21L1 SYT4 NREP PTGR1 SLIT1 IFITM1 EIF2B2 ZFP36 DERL1 LMO4 EPC1 F3 ID4 ATP6V0B MARCKS CBR1
